Paper: PMC8047669
Source: Rummagene, which extracts columns of genes from supplementary tables. Genes are given as human symbols even where the study used another organism, and not in the table's order.

Column: Table_1.xlsx-GSE131329_rf-ID_REF; Table_2.xlsx-GSE81928_rf-id; Table_6.xlsx-Sheet1-symbol
Caption: GSE81928 dataset as an independent validator. The model feature files of training set ( **Supplementary Table 1**)  Click here for additional data file
Genes (114): AAAS ACAT1 ACD ADRA1A ANLN APOF ARHGAP11A ARHGEF12 ASPM ATG2B ATP11B BUB1 BUB1B CARM1 CAST CCNA2 CCNB1 CCNB2 CDC6 CDCA2 CDK1 CDK4 CDKN3 CENPF CENPK CFHR3 CHEK1 CPSF1 CYP2A6 CYP2C18 DCAF15 DENND4A DLGAP5 DTL EFR3A EHMT2 EXO1 F9 FANCG FANCI FBL GBP7 GLYAT GLYATL1 GPS1 GYS2 HAO2 HCFC1 HECTD1 HELLS HIPK3 HSD11B1 HSD17B6 IBTK IL6ST IP6K1 ITCH KDELR1 KHSRP KIF11 KIF15 KIF20A KIF23 LSM2 MAD2L1 MCM6 MELK MKI67 NCAPG NCOA7 NDC80 NUF2 NUSAP1 OGG1 PBK PFAS PLK1 PNPLA8 PPP2R1A PRC1 PRMT1 PRR11 RAD51AP1 RAPGEF2 RDH16 RIOK3 RPAP1 RPS2 SCP2 SF3A2 SKA3 SLC10A1 SLC22A1 SPAG9 SPC25 STIL TAF6 TBC1D15 TOP2A TPX2 TRIM28 TRIM59 TTK UGP2 UGT2B7 USP15 USP32 USP9X WDHD1 WDR76 XDH XRCC1 XRCC2 ZFPL1

Column: fonc-11-591507.nxml--Gene
Caption: SF3A2, ITCH, ANLN, USP15, CCNB1, EHMT2, CCNA2, USP9X, HCFC1, KIF11, TOP2A, as shown in **Table 2**  Network topological characteristic of top 20 nodes in PPI networkRPS2PPP2R1ACDK1FBLPLK1TRIM28CDK4PRMT1SF3A2ITCHANLNUSP15CCNB1EHMT2CCNA2USP9XHCFC1KIF11TOP2A
Genes (19): ANLN CCNA2 CCNB1 CDK1 CDK4 EHMT2 FBL HCFC1 ITCH KIF11 PLK1 PPP2R1A PRMT1 RPS2 SF3A2 TOP2A TRIM28 USP15 USP9X

Column: Table_9.xlsx-Sheet1-TPX2
Caption: of 35 core genes of HB were obtained by cross-comparison with InnateDB database ( **Supplementary Table 9**)  Click here for additional data file
Genes (34): ADRA1A APOF ATP11B CCNA2 CCNB2 CDK1 CDK4 CFHR3 CHEK1 CYP2A6 CYP2C18 DTL EHMT2 F9 FANCI GBP7 GLYAT GLYATL1 GYS2 HAO2 HSD17B6 MCM6 MELK OGG1 PFAS RDH16 SLC22A1 TAF6 TOP2A TRIM28 TRIM59 UGT2B7 XDH XRCC1

Column: Table_3.xlsx-Sheet1-symbol
Caption: in GSE131329 and 1863 in GSE81928 were identified between tumor and normal tissues ( **Supplementary Table 3**)  Click here for additional data file
Genes (1822): AAAS AAMP AARS2 AATF ABCA2 ABCA7 ABCC10 ABHD14A ABL1 ABLIM2 ABR ACACA ACAP3 ACBD6 ACE ACIN1 ACLY ACOT7 ACR ACTR1B ACTR5 ADA ADAMTS10 ADAT3 ADCK5 ADGRG1 ADISSP ADM2 ADSL AGAP3 AGPAT1 AGPAT4 AGRN AIF1L AIP AKAP8L AKT1S1 ALDH16A1 ALDH3B1 ALG12 ALG3 ALG9 ALKBH4 ALKBH6 ALMS1 AMH AMIGO3 AMPD2 ANAPC11 ANAPC5 ANKRD13B ANKRD13D ANKRD16 ANKRD17 ANKRD23 ANKRD39 ANKRD54 ANKS3 ANKZF1 ANO10 AP1G2 AP1S1 AP1S3 AP2M1 AP3D1 AP4M1 APBA3 APBB1 APH1B APOBEC3G APOBEC3H APOC4 APTX ARAP1 ARFGAP2 ARFRP1 ARHGAP17 ARHGAP27 ARHGAP45 ARHGEF1 ARHGEF16 ARHGEF2 ARL2 ARL6IP4 ARMCX6 ARPC1A ARPC3 ARSL ASAP2 ASAP3 ASB2 ASMTL ASNS ASPRV1 ASPSCR1 ASTE1 ATG16L1 ATG4B ATG9A ATIC ATN1 ATP13A1 ATP1B3 ATP5MC2 ATP5MF ATP6AP1 ATP6V1F ATXN7L2 ATXN7L3 AUP1 AVIL AZGP1 B3GALNT2 B3GALT6 B4GALNT1 B4GALT2 B4GALT7 B9D1 BACC1 BAHCC1 BAIAP2L2 BAMBI BANF1 BAP1 BAX BBLN BCAP31 BCL2L2 BCL6B BCL7C BCL9L BCLAF3 BCS1L BET1L BICRA BIK BIRC5 BLVRA BMF BOLA3 BORCS6 BRD4 BRD9 BRF1 BRSK1 BSG BTBD2 BTNL9 BUD13 C11orf68 C12orf57 C14orf119 C14orf132 C19orf25 C19orf44 C19orf47 C19orf53 C1orf159 C1orf35 C2orf68 C2orf81 C3orf18 C4BPB C8orf58 CAB39L CACNA2D4 CACNB3 CAD CALML4 CAMK1 CAMK2G CAMKK1 CAMTA2 CAPN1 CAPN10 CAPNS1 CAPS CARD8 CARM1 CARS2 CASKIN1 CBLN1 CBY1 CC2D1A CC2D2A CCAR1 CCDC12 CCDC122 CCDC124 CCDC127 CCDC142 CCDC149 CCDC154 CCDC159 CCDC24 CCDC28B CCDC40 CCDC61 CCDC73 CCDC8 CCDC88C CCDC92 CCDC97 CCNB1IP1 CCNL2 CCT3 CCT7 CD2BP2 CD320 CD99 CDC123 CDC37 CDC42EP2 CDC42EP5 CDH16 CDH24 CDK10 CDK16 CDK18 CDK5 CDK5RAP3 CEL CEMP1 CENATAC CENPB CENPL CENPT CFAP184 CFAP36 CFAP410 CFAP44 CHD8 CHERP CHFR CHIC1 CHKA CHMP1A CHMP2A CHMP4A CHPF2 CHRNE CHST10 CHST5 CHST6 CHTF18 CIAO3 CIRBP CIRSR CIZ1 CKB CLCN2 CLCN5 CLCN7 CLDN15 CLDN5 CLEC16A CLIC1 CLIP2 CLIP3 CLK2 CLK3 CLN3 CLN6 CLTA CMTM4 CMTM7 CNIH4 CNOT10 CNOT3 CNOT4 CNTROB COASY COG1 COG2 COG4 COG7 COIL COL11A2 COMMD1 COMMD4 COMMD9 COMTD1 COPE COPS6 COPS7A COPS7B COPS9 CORO1B COX19 COX4I2 COXFA4L2 CPNE2 CPNE7 CPSF3 CPSF4 CPXM1 CRABP2 CRAMP1 CREB3L4 CRIP2 CRLF1 CRMP1 CROCC CRTC1 CRTC2 CRYBG2 CRYGS CSNK1G2 CSNK2B CSTB CTBP1 CTDP1 CTDSP1 CTNNBIP1 CTRL CTTN CTU1 CTXN1 CUEDC2 CUL7 CUL9 CWC15 CWF19L1 CWF19L2 CXXC1 CYBA CYBC1 CYGB CYP20A1 CYP27B1 CYP2R1 CYP4F2 CYTH2 CZIB D2HGDH DALRD3 DAZAP1 DCAF15 DCLRE1C DCP1A DCP1B DCTN1 DCTN2 DCTN5 DDA1 DDAH2 DDR1 DDX41 DDX42 DDX49 DEAF1 DEDD DEF6 DEF8 DENND1C DENND2A DENND2B DENND4B DFFA DFFB DGCR8 DGKD DGKQ DGKZ DGUOK DHPS DHRS7 DHX30 DHX57 DIP2A DIPK1B DIS3L2 DLG3 DLG4 DMAC2 DMAP1 DMKN DMPK DMWD DNAJB2 DNAJC11 DNAJC7 DNM2 DNMT3A DOCK6 DOK1 DOK4 DPCD DRAP1 DRC3 DRC4 DRG1 DRG2 DSCAML1 DSG2 DSTYK DTNB DTX2 DTX3 DTYMK DUS1L DUSP22 DUSP28 DUSP7 DVL1 DVL2 DYDC2 DYNC2I2 DYNLRB1 DYRK1B DYRK4 DZIP1L E4F1 ECHS1 EDC3 EEF1B2 EEF1D EEF1G EEF2 EEF2KMT EFHD2 EFNA3 EFNA4 EFNB1 EHD1 EHMT2 EID2B EIF2B4 EIF3B EIF3D EIF3F EIF3G EIF4EBP1 EIF5B ELAC2 ELF4 ELMOD3 ELOB ELOVL1 ELP3 EMG1 EMILIN3 EMP2 ENGASE ENTPD6 ENTREP3 EP400 EPN1 EPN2 EPS8L3 ERAP2 ERCC2 ERCC3 ERCC5 ERI3 ESS2 ETV2 EVI5L EWSR1 EXOC3 EXOC7 EXOSC1 EXOSC10 EXOSC5 EXOSC7 EXOSC8 F2RL3 F9 FAAP20 FABP4 FAM110C FAM120C FAM193A FAM193B FAM20B FAM234A FAM3B FAM43B FAM50A FAM53B FAM86B1 FAM89B FASTK FAU FBL FBLL1 FBLN1 FBRS FBXL12 FBXL18 FBXL19 FBXO24 FBXO31 FBXO41 FBXW4 FBXW9 FCGBP FCGR2B FCHSD1 FDFT1 FGF18 FGFBP3 FGFR3 FGFR4 FHIP2B FHL3 FHOD1 FIBP FIZ1 FKBP11 FKBP1B FKBP8 FKBPL FKRP FLAD1 FLII FLOT1 FLYWCH1 FLYWCH2 FNTA FOLR1 FOXN3 FOXP4 FOXQ1 FRS3 FSCN1 FTSJ3 FUS FUT2 FUZ FXYD2 FYCO1 FZD2 G6PC3 GABARAP GADD45GIP1 GAL3ST1 GAPDH GARIN1A GATA2 GATD1 GBA2 GCH1 GCKR GCNA GDF11 GDI1 GDPD1 GDPD3 GEMIN6 GEMIN7 GEMIN8 GFER GGA1 GGA3 GHDC GIGYF1 GIN1 GIPC1 GIT1 GJC2 GLI4 GLTP GLUL GMEB2 GMPPA GNB3 GNG4 GNL1 GOLGA3 GPATCH3 GPN1 GPR108 GPR137 GPR161 GPR173 GPS1 GPS2 GPSM1 GRAMD1A GRB7 GRIN2D GRK2 GRK3 GRK6 GSN GSTP1 GTF2F1 GTF2IRD1 GTF3C2 GTF3C5 GYS1 H1-10 H1-2 H2AC20 H2AJ H2BC12 HABP2 HACL2 HAGHL HAPLN3 HAS3 HAUS5 HAUS7 HAUS8 HCFC1R1 HCST HDAC1 HDAC10 HDAC11 HDAC5 HDAC7 HDDC2 HDDC3 HDLBP HEATR6 HEXD HEY1 HGS HIGD2A HIRIP3 HMG20B HMGXB3 HNF1A HOMER3 HOXA4 HPS4 HPX HRAS HROB HS1BP3 HS3ST3A1 HSD11B1L HSD17B6 HSPA2 HSPBP1 HYAL2 ICAM2 IDH3G IDI2 IDUA IFFO1 IFT140 IFT172 IFT38 IGBP1 IGDCC3 IGF2BP2 IGFBP6 IGSF21 IGSF3 IK IL17RD IL3RA ILK IMP4 IMPDH1 IMPDH2 ING5 INO80B INO80E INPP5A INPP5E INPP5F INTS11 INTS3 INTS9 IP6K1 IP6K2 IQSEC1 IRAK1 IRF2BP1 IRF3 IRF8 ISCA2 ISYNA1 ITGB1BP1 ITGB4 ITPA ITPKA ITPR3 JAG2 JARID2 JMJD4 JMJD8 JOSD2 JPT1 JRK JUP KAT2A KCTD1 KCTD10 KCTD15 KCTD17 KCTD2 KDELR3 KDM5C KHNYN KIF12 KIF19 KIF7 KLC2 KLHDC3 KPTN KRABD3 KRI1 KRT10 KRT19 KRT23 KRTCAP2 L3MBTL2 LAMA3 LAMB2 LARGE2 LAS1L LCMT1 LDLRAD2 LDOC1 LEMD2 LENG1 LGALS3BP LIAT1 LIMD2 LIMK1 LLGL2 LMAN2L LMF2 LMO2 LONP1 LOXL3 LPCAT1 LPCAT4 LPIN3 LRCH4 LRFN4 LRP3 LRRC23 LRRC24 LRRC45 LSAMP LSM2 LSM4 LSM7 LSS LUC7L LUC7L3 LY6G5C LYG1 LYRM4 LZTR1 LZTS2 MAEA MAF1 MAGED2 MAN1B1 MAN2B1 MANBAL MANEAL MAP1B MAP1S MAP2K2 MAP2K7 MAP3K10 MAP3K11 MAP3K12 MAP4 MAP4K2 MAP9 MAPK12 MAPK13 MAPK7 MAPK8IP3 MAST3 MATCAP1 MAZ MBD3 MBD6 MBOAT7 MCF2L MCRIP1 MCRS1 MDFI MEA1 MECP2 MED11 MED16 MED19 MED22 MED24 MED25 MED26 MED27 MEF2B MEIS1 MEN1 MERTK METTL26 METTL8 MGLL MIB2 MICAL1 MICALL2 MIER2 MIF MIF4GD MIIP MKNK1 MKS1 MLF1 MLLT6 MLST8 MMEL1 MMP24 MOGS MON1A MORC2 MOV10 MPHOSPH8 MPI MPV17 MRFAP1L1 MRM1 MRPL10 MRPL17 MRPL21 MRPL22 MRPL27 MRPL28 MRPL43 MRPL51 MRPL52 MRPL53 MRPL9 MRPS15 MRPS21 MRPS23 MRPS33 MRPS7 MRRF MSH5 MSTO1 MSX1 MTA1 MTA3 MTCH1 MTHFR MTMR14 MTMR4 MTR MTX1 MUSTN1 MUTYH MXD3 MXD4 MXRA8 MYG1 MYL5 MYL6B MYO15B MYO1A MYO7A MYO7B MYO9B MZF1 N4BP1 NAA10 NACA NACC1 NADSYN1 NAGK NAGPA NAIP NAPSA NARF NAT14 NBEAL2 NBPF3 NCAPH2 NCK2 NCKIPSD NCLN NCOR2 NCS1 NDN NDOR1 NDRG1 NDRG4 NDUFAF2 NDUFAF3 NEDD4L NEDD8 NEK3 NEK8 NEU1 NF2 NFKBIL1 NFRKB NFU1 NFYC NHEJ1 NHP2 NHSL3 NISCH NKD2 NLGN2 NLGN3 NMB NME1 NME3 NME4 NME6 NMT1 NOC4L NOL12 NOL9 NOP53 NOSIP NOTCH4 NOVA2 NPB NPDC1 NPEPL1 NPFF NPM3 NPR2 NR2C2AP NR2F6 NRAP NRF1 NRM NRSN2 NSMCE1 NT5C NT5DC2 NT5M NTAQ1 NUBPL NUDT1 NUDT2 NUMA1 NUMBL NUP214 NUTF2 NVL OBSCN OBSL1 OFD1 OGA OGFOD2 OPA3 ORMDL2 OSBPL7 OSGEP OTUB1 OTUB2 OXA1L P2RY6 P3H3 P4HA2 PAAF1 PABPN1 PACS2 PACSIN2 PACSIN3 PAFAH1B3 PAK4 PAQR4 PARVB PAX8 PBX4 PBXIP1 PCBP4 PCDHGC3 PCGF2 PCGF3 PCIF1 PCNX3 PCOLCE PCSK7 PCYOX1L PDAP1 PDCD5 PDE6D PDLIM4 PDZD11 PEG10 PELI3 PELP1 PEX10 PEX39 PEX6 PFDN1 PFDN5 PFDN6 PFKL PGAM2 PGBD1 PGLS PGP PGS1 PHB1 PHETA2 PHF1 PHF19 PHIP PHLDA3 PHPT1 PI4KB PIAS3 PIGH PIGM PIH1D1 PIK3R3 PILRB PIN1 PIP4K2B PIP4P1 PIP5K1C PISD PKD1 PKMYT1 PKN1 PKN3 PKP4 PLA2G6 PLCB3 PLCD1 PLCD4 PLCXD1 PLEKHG4B PLEKHH1 PLEKHM2 PLEKHO1 PLGLB2 PLOD1 PLOD3 PLPP1 PLPP2 PLPPR2 PLSCR3 PLTP PLVAP PLXNA1 PLXNA2 PLXNB1 PLXND1 PMF1 PML PNKD PNKP PNPLA6 PODXL POFUT2 POGZ POLE4 POLG2 POLH POLL POLM POLN POLR1D POLR2D POLR2H POLR2I POLR2J3 POLR3F POLRMT POMT1 PON1 POP5 POPDC2 POU2F1 PPIA PPIB PPIH PPM1F PPM1G PPM1M PPOX PPP1R12A PPP1R12C PPP1R16A PPP1R3D PPP1R7 PPP2R1A PPP2R3B PPP5C PQBP1 PRAF2 PRCC PRDX5 PRKAR1B PRKCSH PRKCZ PRKD2 PRKRIP1 PRKX PRMT7 PROCA1 PRPF31 PRPF6 PRR12 PRR14 PRR15L PRRT1 PRUNE1 PRX PSEN1 PSMB5 PSMC4 PSMC5 PSMD4 PSTPIP1 PTDSS2 PTGES2 PTOV1 PTP4A3 PTPDC1 PTPMT1 PTPN14 PTPN18 PTPN23 PTPRCAP PTPRS PTPRU PURB PUSL1 PYCARD PYCR1 PYCR2 PYCR3 PYGB QTGAL QTRT1 R3HCC1 RAB11FIP1 RAB11FIP3 RAB11FIP5 RAB13 RAB15 RAB24 RAB34 RAB3D RABEP2 RABGGTA RACK1 RAD18 RAF1 RALA RALY RAMP1 RAMP2 RANBP3 RANGRF RAPGEF3 RAPGEFL1 RARG RASA4 RASGEF1B RASSF4 RAVER1 RBM10 RBM34 RBM42 RBM5 RBMS1 RBMS2 RBMX2 RBP1 RBP7 RBPJ RBX1 RCC1L RCE1 RCN3 REC8 RECQL4 RECQL5 REEP4 RETREG2 RETREG3 REXO1 RFNG RFT1 RFXANK RGL2 RGS10 RGS12 RGS19 RGS9 RHBDD3 RHBDF2 RHBDL1 RHBG RHEBL1 RHOBTB2 RHOT2 RHPN1 RIC8A RILPL1 RNASE1 RNASEH2A RNASEH2C RNASEK RNASET2 RNF152 RNF181 RNF187 RNF215 RNF220 RNF25 RNF26 RNF31 RNF43 RNF7 RNPEPL1 ROBO3 ROGDI ROMO1 RP9 RPAIN RPL10 RPL10A RPL11 RPL12 RPL13 RPL13A RPL14 RPL17 RPL18 RPL18A RPL19 RPL21 RPL22 RPL22L1 RPL23 RPL23A RPL24 RPL26 RPL27 RPL27A RPL28 RPL29 RPL3 RPL30 RPL31 RPL32 RPL34 RPL35 RPL35A RPL36 RPL37 RPL37A RPL38 RPL39 RPL4 RPL5 RPL6 RPL8 RPL9 RPLP0 RPLP1 RPLP2 RPP21 RPP30 RPS10 RPS11 RPS12 RPS13 RPS14 RPS15 RPS15A RPS16 RPS18 RPS19 RPS2 RPS20 RPS21 RPS23 RPS24 RPS25 RPS27 RPS27A RPS28 RPS29 RPS3 RPS3A RPS4X RPS5 RPS6 RPS6KA1 RPS6KA4 RPS6KB2 RPS7 RPS8 RPS9 RPSA RPTOR RPUSD1 RPUSD3 RRAS RTEL1 RTF1 RTL8A RTL8C RTRAF RUFY1 RUSC1 RUVBL2 RXRB S100A11 S100A13 S100A6 SAC3D1 SACK1H SAFB2 SAMM50 SAP130 SAP18 SAP30BP SARS2 SART1 SBF1 SCAF1 SCAMP1 SCD SCMH1 SCRIB SCRN2 SDC4 SDCCAG8 SDF2 SEC13 SEC22A SECTM1 SELENOM SELENON SELENOW SEMA3B SEMA3F SEMA4D SEMA4F SEMA4G SEMA6C SERF2 SERPING1 SERTAD3 SETD1A SETD4 SETDB1 SETMAR SF3A2 SF3B2 SF3B4 SGF29 SGSH SGSM2 SGSM3 SH2B1 SH2B2 SH2D3C SH3BP1 SH3BP5L SH3GL1 SH3GLB2 SH3RF3 SHANK3 SHARPIN SHB SHC1 SHKBP1 SIN3B SIRT6 SIRT7 SIX5 SKA2 SLC12A9 SLC16A11 SLC1A4 SLC22A1 SLC22A11 SLC22A15 SLC22A17 SLC22A23 SLC25A23 SLC25A29 SLC25A35 SLC25A38 SLC25A39 SLC25A6 SLC26A11 SLC26A2 SLC26A6 SLC27A1 SLC29A2 SLC29A4 SLC2A4 SLC35H1 SLC38A6 SLC39A13 SLC43A3 SLC44A2 SLC4A3 SLC4A5 SLC60A2 SLC61A1 SLC68A1 SLC6A8 SLC75A1 SLC7A10 SLC7A6 SLC7A6OS SLC9A3 SLCO2A1 SLF2 SLU7 SMAGP SMARCA4 SMARCAL1 SMARCE1 SMG5 SMIM29 SMO SMPD2 SMPDL3B SMTN SMYD3 SMYD4 SMYD5 SNAP47 SNAPC2 SNF8 SNRNP200 SNRPA SNRPC SNRPD2 SNRPD3 SNRPN SNTA1 SNU13 SNX8 SOBP SON SOX12 SOX17 SOX18 SP5 SPACA9 SPAG16 SPAG4 SPAG7 SPATA20 SPIB SPINDOC SPINK1 SPIRE2 SPNS1 SPON2 SPPL2B SPTAN1 SRM SRRD SRRT SSBP1 SSBP4 SSC4D SSNA1 SSR2 SSR4 ST3GAL3 ST6GALNAC2 STAM2 STK11 STK11IP STK25 STK32C STK36 STMN3 STN1 STOX2 STRADA STRN4 STX8 STXBP2 SUPT4H1 SUPT7L SUV39H1 SYMPK SYNGAP1 TACC1 TADA3 TAF15 TAF1C TAF3 TAF6 TAF6L TAF9B TAOK2 TARBP1 TARBP2 TAX1BP3 TBC1D10B TBC1D16 TBC1D17 TBC1D22A TBC1D7 TBCB TBCD TBKBP1 TBL1X TBL3 TBX2 TBX3 TBX6 TCEAL4 TCF15 TCF7 TCIRG1 TCOF1 TCTN3 TEAD2 TEAD3 TEDC1 TEDC2 TELO2 TESK1 TFAP2E TFF3 TFPT TGFB1 TGM1 THAP3 THAP4 THAP8 THBS3 THEM4 THG1L THOC2 THOC5 THOC6 THRA THUMPD2 TIGD1 TIGD5 TIMM13 TIMM17B TIMM29 TIMM50 TIMM9 TJAP1 TK1 TLCD1 TLCD5 TM7SF2 TMC6 TMED3 TMEM101 TMEM11 TMEM115 TMEM132A TMEM150A TMEM161A TMEM177 TMEM18 TMEM198 TMEM214 TMEM216 TMEM222 TMEM42 TMEM51 TMEM59L TMEM79 TMEM81 TMEM91 TMEM94 TMEM97 TMEM98 TMPRSS5 TMPRSS9 TMSB10 TMUB2 TNFRSF25 TNK2 TNNC1 TNRC6A TNRC6C TOM1L2 TOMM5 TOR3A TP53I3 TPPP3 TPSAB1 TRAFD1 TRAIP TRAK2 TRAPPC1 TRAPPC2L TRAPPC5 TRAPPC6A TRIB2 TRIM28 TRIM3 TRIM41 TRIM45 TRIM52 TRIM65 TRIP10 TRIT1 TRMO TRMT1 TRMT112 TRMT2A TRMU TRNAU1AP TRNP1 TRPC1 TSC1 TSC2 TSEN54 TSLIG1 TSPAN15 TSPAN4 TSPOAP1 TTC21A TTC23 TTLL1 TTLL3 TTR TUBB3 TUBG1 TUBG2 TUBGCP2 TUBGCP6 TUG1 TUSC2 TXNL4A TYRO3 U2AF2 UBA1 UBA52 UBAP2 UBAP2L UBE2M UBE2Q1 UBE2S UBL5 UBL7 UBOX5 UBQLN4 UBXN1 UBXN11 UBXN2A UBXN6 UFC1 ULK3 UNC45A UNC93B1 UNK UPF2 UPF3A UPK3A URM1 USE1 USHBP1 USP20 USP21 USP39 USP51 UST UXT VAMP2 VARS1 VARS2 VDR VIL1 VPS11 VPS28 VPS33A VPS33B VPS39 VPS45 VPS52 VPS72 VWCE WBP1 WDCP WDR24 WDR27 WDR46 WDR54 WDR6 WDR74 WDR75 WDR81 WDR83 WDR90 WFIKKN1 WFS1 WIZ WNT6 WRAP53 WTIP XAB2 XKR8 XPO6 XTBD1 XYLT2 YDJC YIPF2 YJEFN3 YJU2B YPEL3 YY1AP1 YY2 ZBTB17 ZBTB22 ZBTB45 ZBTB48 ZC3HAV1 ZC3HC1 ZDHHC16 ZER1 ZFAND2B ZFHX3 ZFP62 ZFPL1 ZFTRAF1 ZFYVE1 ZFYVE26 ZMIZ2 ZMYM3 ZMYND19 ZMYND8 ZNF117 ZNF133 ZNF142 ZNF155 ZNF16 ZNF175 ZNF2 ZNF20 ZNF205 ZNF211 ZNF213 ZNF219 ZNF233 ZNF256 ZNF263 ZNF276 ZNF282 ZNF284 ZNF296 ZNF317 ZNF32 ZNF320 ZNF324B ZNF335 ZNF337 ZNF341 ZNF358 ZNF362 ZNF384 ZNF385A ZNF414 ZNF416 ZNF418 ZNF419 ZNF428 ZNF441 ZNF444 ZNF480 ZNF490 ZNF496 ZNF512 ZNF524 ZNF526 ZNF530 ZNF544 ZNF549 ZNF563 ZNF565 ZNF570 ZNF574 ZNF579 ZNF580 ZNF581 ZNF586 ZNF587 ZNF589 ZNF600 ZNF621 ZNF628 ZNF629 ZNF646 ZNF652 ZNF668 ZNF671 ZNF687 ZNF69 ZNF692 ZNF703 ZNF707 ZNF708 ZNF749 ZNF76 ZNF768 ZNF773 ZNF775 ZNF780A ZNF784 ZNF79 ZNF805 ZNF821 ZNF829 ZNF837 ZNF839 ZNF862 ZRSR2 ZSCAN18 ZSCAN2 ZSWIM1 ZSWIM4
